Paper: PMC11310880
Source: Rummagene, which extracts columns of genes from supplementary tables. Genes are given as human symbols even where the study used another organism, and not in the table's order.

Column: jcav15p5085s1.xlsx-Table_S1-Table_S1_Summary_of_33_novel_T-cell_associated_signature_genes
Genes (21): PREX1, EPSTI1, RNF149, ARF6, MYO1F, TTC39C, GSTK1, SIRAL2, OASL, SAMSN1, LTB, PDE4B, HLA-DRA, TNFRSF25, ALOX5AP, PIM2, SIT1, PRDM1, IL27RA, VOPP1, HOPX
